Paper: PMC2902798
Source: Rummagene, which extracts columns of genes from supplementary tables. Genes are given as human symbols even where the study used another organism, and not in the table's order.

Column: v1.xml-Table_1-Unnamed_3
Genes (6): IFI27, PAAF1, POMP, PSMG2, PSMG3, PSMG4

Column: v1.xml-Table_1-Unnamed_4
Genes (9): PAAF1, POMP, PSMD10, PSMD5, PSMD9, PSMG1, PSMG2, PSMG3, PSMG4
